Paper: PMC5968622
Gene lists read by software from the paper's tables and supplementary files (Rummagene). Names were converted to human gene symbols, whatever the organism studied; row order is not kept.

Column: 12974_2018_Article_1198.nxml--Gene_name
Caption: Primary microglial cells were treated with BF (**1**)  Primer sequences for real-time PCRForwardNrf-2NF-kBp65COX-2mPGES-1TNF-alphaIL-6GAPDH
Genes (6): GAPDH, IL6, NFE2L2, PTGES, PTGS2, TNF
